Paper: PMC9102996
Gene lists read by software from the paper's tables and supplementary files (Rummagene). Names were converted to human gene symbols, whatever the organism studied; row order is not kept.

Column: ijms-23-04879.nxml--Gene_Loci
Genes (24): IRS1, FGFR1, PRKACA, ZNF337, DNMT3A, SLC35A2, KRAS, KCNH1, AKT1, TSC1, RAB6B, RALA, RHEB, AKT3, NPRL3, GNAQ, WNT11, BRAF, PIK3CA, TSC2, GLI3, NF1, MTOR, HTR6
